Source: Rummagene, which extracts columns of genes from supplementary tables. Genes are given as human symbols even where the study used another organism, and not in the table's order.

Genes (57): DYNC1I1, ZNF772, HRH2, CRY2, CCDC15, ABCC3, SV2C, UIMC1, MACO1, TGS1, DNAJC7, LRP6, E2F6, PLEKHA5, OR6F1, NRXN1, ANKRD17, STXBP6, RASSF6, ST3GAL1, CRLS1, WWOX, IL1R1, GREB1, VPS50, PENK, PRSS54, PAFAH2, CFAP91, ARHGAP26, KCNK13, KCNB2, ZBTB7C, XKR4, GSK3B, KLHL18, NHLRC3, FAM234B, SLCO3A1, CLK2, SCN1A, CWC22, CTNND1, RIOK2, OR5AS1, DNAI1, CNTN6, ENTPD3, APOLD1, CNTN4, PKNOX1, TMEM233, AOX1, TFB1M, CHL1, BZW1, LRRC52
Column: Table_5.xlsx-Sheet1-Unnamed_6

Paper: PMC11298805
